Paper: PMC6924689
Gene lists read by software from the paper's tables and supplementary files (Rummagene). Names were converted to human gene symbols, whatever the organism studied; row order is not kept.

Column: pone.0223341.s006.xlsx-Gene_list-Gene_list_in_enriched_categories
Caption: enriched categories using a p-value cutoff of 0.01 are shown in Fig 4 and **S5 Table**  GO categories enriched in genes associated to DM CpGs between low-risk and high-risk carcinomas.(XLSX)  Click here for additional data file
Genes (119): DRD1, PLCB1, SPOP, PPM1L, PTPRE, CREBBP, RUNX1, MCF2L2, INPP5A, PLCL2, KCTD21, SMURF2, INPP5F, ZMIZ1, TOR1A, MGLL, SLC2A1, RUNDC3A, CSF2RB, PPARD, UBE2O, NPLOC4, ARHGEF10, ITPR1, TRIM39, PSEN1, TTN, PLCZ1, NCK2, TRIO, SH3BP2, CACNA1C, CCL27, SIPA1L3, GPR161, LRP1, MGRN1, SKI, ARPP19, ADCY9, FANCA, ACVR1B, PLEKHG6, FAM53B, EPN2, SORL1, MAP2K2, RNF213, LMTK2, RAB40C, PEA15, BLM, RANBP9, TRADD, TYK2, ZC3H12A, HDAC4, TNFSF10, TAB1, PLA2G6, IL16, SLC9A1, DOCK10, HIP1, SUFU, MCF2L, RIN2, DUSP3, WDR59, PTPRC, LASP1, PRODH, TP53BP2, MBP, ZNF423, TFDP1, PIP5K1B, GSN, PITPNM2, RAP1GAP2, CDH13, RPTOR, TNS3, DLG5, CYTH3, MBD3, PRKAG2, FGFR1, MAPKAPK2, NOTCH1, NFATC1, MOK, MAML3, LTBP1, PRKCB, CEACAM1, SPSB4, TIMP2, RHOH, ERN1, ASPH, DOCK6, CHD3, DOCK9, ARRB2, NFKB1, METRNL, NSMCE1, ARHGAP26, PIK3R5, SYNPO, TNS1, RHOG, WNT5B, DUSP16, CAMK2B, LAX1, PPP1R16B, LIMK2

Column: pone.0223341.s006.xlsx-Gene_list-Unnamed_2
Genes (64): OGDH, RANBP9, SPNS3, CEACAM1, SLIT1, NOTCH1, ARRB2, PSEN1, DRD1, KIF13B, CENPE, HDAC4, PTPRC, TNNT3, PLA2G6, SLC16A3, DNAH1, SORL1, SIRPA, SEMA4F, BCAS3, LRCH1, TTN, VASP, SMURF2, TEX101, SKI, NFASC, RNASE2, ACVR1B, TNFRSF8, NCK2, ENPEP, FCAMR, TRIM35, PLCB1, TYK2, WDPCP, CCL27, WNT5B, TOR1A, DLG5, BIN3, TNS3, CACNA1C, SLC9A1, DYNC2I1, ZC3H12A, PPARD, IL16, TNS1, ERG, ABHD2, EVL, INPP5F, LRP1, SEMA5B, CDH13, DOCK10, CD151, FGFR1, PDLIM7, RHOG, UNC5C

Column: pone.0223341.s006.xlsx-Gene_list-Unnamed_4
Genes (34): TTC7B, HK1, PIGS, TIMP2, NADSYN1, INPP5A, MTMR7, CBFA2T3, FGFR1, HDAC4, CPNE6, RUFY1, INPP5F, PLCB1, PIK3R5, PLA2G6, SYNJ2, OGDH, PRKAG2, NADK, SERINC5, ADCY9, PISD, PIP5K1B, PFKFB4, ITPKC, PCYT1A, PGS1, PITPNM2, GPR161, VAC14, LPIN1, PPARD, RUNDC3A
